Paper: PMC9528698 (part 22 of 51)
Source: Rummagene, which extracts columns of genes from supplementary tables. Genes are given as human symbols even where the study used another organism, and not in the table's order.

Column: NIHMS1835045-supplement-Supp_table_37.xlsx-Sheet1-MO_VCAN__gene_symbol
Caption: (MP), monocytes (MO), conventional dendritic (cDC1 and cDC2) and proliferating myeloids (Figs. 4A, S23-27, **Tables S37**)
Genes (95): ADAMTS2, ADGRE2, ANKRD44, AOAH, APBB1IP, ARHGAP15, ARHGAP26, ARHGEF3, CELF2, CHST11, CIITA, CLEC12A, CLEC7A, CMIP, COTL1, CPPED1, CSF3R, CUX1, DIAPH1, DOCK10, DOCK5, DOCK8, DPYD, ENTPD1, ERGIC1, ETV6, FCN1, FGD4, FGR, FLT3, FMNL1, FRY, FYB1, FYN, GLT1D1, HIPK2, IL17RA, IRAK3, ITGAX, JAML, JARID2, JAZF1, KCNAB2, KCNE1, KYNU, LDLRAD3, LRRK2, LYZ, MAML3, MAP2K1, MEGF9, MYO1F, NAMPT, NUMB, PHF21A, PIK3R5, PLCB1, PLXDC2, PRAM1, PRKAG2, PRKCB, PRKCE, PTK2B, PTPRC, PTPRE, RIPOR2, SAMHD1, SEMA4D, SIPA1L1, SLC11A1, SLC22A15, SLC8A1, SLCO3A1, SMAP2, SNTB1, SORL1, SSH2, ST6GALNAC3, STK17B, SULF2, TBL1X, TMTC2, TNFRSF1B, TRERF1, TTC7A, TUT7, USP15, USP3, UTRN, VCAN, VMP1, VSIR, XYLT1, ZDHHC20, ZEB2

Column: NIHMS1835045-supplement-Supp_table_37.xlsx-Sheet1-MP_FOLR2_gene_symbol
Caption: (MP), monocytes (MO), conventional dendritic (cDC1 and cDC2) and proliferating myeloids (Figs. 4A, S23-27, **Tables S37**)
Genes (100): ACTA1, ACTB, ACTC1, APOO, B2M, BAIAP2L1, C1QA, C1QB, C1QC, CD14, CD63, CD74, CD81, CEBPD, CFD, CKM, COX4I1, COX5B, COXFA4, CRYAB, CSF1R, CSGALNACT1, CSRP3, CST3, CYBA, DES, EEF1A1, EIF1, FCGRT, FOLR2, FTH1, FTL, GAPDH, GPR34, HLA-A, HLA-B, HLA-C, HLA-DPA1, HLA-DPB1, HLA-DRA, HLA-DRB1, HLA-DRB5, ITM2B, MAFB, MAN1A1, MB, MEF2C, MRC1, MS4A4A, MT-CO1, MT-CO2, MT-CO3, MT-CYB, MYH7, MYL12A, MYL2, MYL3, NPC2, PSAP, RNASE1, RPL10, RPL10A, RPL11, RPL13, RPL15, RPL18, RPL19, RPL28, RPL29, RPL30, RPL32, RPL35A, RPL41, RPL6, RPL7A, RPL8, RPLP1, RPS15, RPS19, RPS2, RPS23, RPS27A, RPS3, RPS4X, RPS6, RPS7, SELENOP, SERF2, SLC25A4, TCAP, TMSB10, TMSB4X, TNNC1, TNNI3, TNNT2, TPM1, TPT1, TXNRD1, TYROBP, UBC

Column: NIHMS1835045-supplement-Supp_table_37.xlsx-Sheet1-MP_ISG_gene_symbol
Caption: (MP), monocytes (MO), conventional dendritic (cDC1 and cDC2) and proliferating myeloids (Figs. 4A, S23-27, **Tables S37**)
Genes (95): AAK1, ADAP2, ADAR, ANKFY1, ATP10A, AXL, CD163L1, CMKLR1, CMPK2, DDX60, DDX60L, DIP2B, EIF2AK2, EPSTI1, F13A1, FCHSD2, FHIT, FOXN3, FRMD4B, GCA, HERC5, HERC6, IFI16, IFI44, IFI44L, IFI6, IFIH1, IFIT1, IFIT3, IRF7, ITPR2, ITSN1, JAK2, LAP3, LGALS9, LGMN, LIPA, MAF, MAN1A1, MEF2C, MRC1, MS4A4A, MX1, MX2, MYO5A, NRP1, OAS1, OAS2, OAS3, PARP12, PARP14, PARP9, PDE4B, PDGFC, PHF11, PLSCR1, PML, PNPT1, RABGAP1L, RERE, RGL1, RICTOR, RIGI, RNF213, RSAD2, SAMD4A, SAMD9L, SELENOP, SFMBT2, SGMS1, SIGLEC1, SLC9A9, SMCHD1, SNX6, SP100, SP110, SPATS2L, STAB1, STAT1, STAT2, STON2, TCF12, TENT2, TENT5A, TNFSF13B, TNS3, TRIM14, TRIM22, TRIM25, TRIM5, WLS, WWP1, XAF1, ZC3HAV1, ZCCHC2

Column: NIHMS1835045-supplement-Supp_table_37.xlsx-Sheet1-MP_LYVE1hi_MHCII_intermediate_gene_symbol
Caption: (MP), monocytes (MO), conventional dendritic (cDC1 and cDC2) and proliferating myeloids (Figs. 4A, S23-27, **Tables S37**)
Genes (91): ABCA6, ADGRE5, AGPAT4, AKAP13, ANTXR2, ANXA1, AP2A2, ARHGAP24, ARHGAP6, ARHGEF10L, ASAP1, ASAP2, ATP2B4, C2CD5, CAMK1D, CCDC141, CCDC186, CD163L1, COLEC12, CORO1C, CPM, CREB5, CTDSPL, CTTNBP2, DAAM1, DAAM2, DENND4C, DNM1, DPYSL3, DSCAML1, DST, ELF2, EMB, EMP1, ESYT2, EXOC6B, F13A1, FARP1, FMN1, FOXO3, FOXP1, FRMD4B, FRY, GAS7, GLIS3, IQGAP2, KIF1B, LIMCH1, LSAMP, LYVE1, MAMDC2, MAN1A1, ME1, MED12L, MS4A4E, MS4A6A, NAALADL2, NAV2, P2RY14, PAPSS2, PDE4B, PDE4D, PDE4DIP, PDE7B, PDGFC, PMP22, PTPRG, RBPJ, RCAN1, RFX2, RNF150, SCN9A, SEPTIN11, SGMS2, SLC8A1, SLCO3A1, SNX2, TGFBI, TGFBR3, THRB, TNS1, TPK1, TRPS1, TSC22D3, TTN, TUBB6, VOPP1, WASHC2A, WASHC2C, WDR49, ZNF609

Column: NIHMS1835045-supplement-Supp_table_37.xlsx-Sheet1-MP_LYVE1hi_MHCII_lo_gene_symbol
Caption: (MP), monocytes (MO), conventional dendritic (cDC1 and cDC2) and proliferating myeloids (Figs. 4A, S23-27, **Tables S37**)
Genes (98): ABCA1, ABCA6, AFF3, AP2A2, ARHGEF10L, ATG7, AUTS2, BLVRB, BNC2, CCDC141, CD163, CD163L1, COLEC12, CSGALNACT1, CYTH1, DAAM2, DIP2B, DIP2C, DNAAF9, DNM1, EDA, EEF2K, EPB41L1, F13A1, FAM20A, FCGRT, FCHSD2, FGF13, FHIT, FRMD4B, GAS6, GLIS3, HRH1, HS3ST2, IGF1, IL12RB2, IL2RA, ITSN1, KCNMA1, LARGE1, LGMN, LILRB5, LIMD1, LPAR1, LYVE1, MAF, MAN1A1, ME1, MERTK, MGAT5, MPPED2, MRC1, MS4A4A, MTSS1, MYO5A, NAV2, NFIA, NPAS3, NPL, NRP1, PDE4D, PDGFC, PEAK1, PLEKHG5, PLTP, PLXND1, PMP22, PSD3, RBMS1, RBPJ, RGL1, RNF150, RPS6KA2, RYR1, SCN9A, SELENOP, SFMBT2, SGMS1, SHMT1, SIGLEC1, SLC18B1, SLC22A23, SLC9A9, SLCO2B1, SPATS2L, STAB1, STARD13, TBC1D14, THRB, TIMP3, TNFAIP2, TNFRSF21, TNS3, TTN, WDFY3, WLS, WWP1, ZDHHC14

Column: NIHMS1835045-supplement-Supp_table_37.xlsx-Sheet1-MP_LYVE1lo_MHCII_hi_gene_symbol
Caption: (MP), monocytes (MO), conventional dendritic (cDC1 and cDC2) and proliferating myeloids (Figs. 4A, S23-27, **Tables S37**)
Genes (91): ADAM28, ADGRG6, AGAP1, AKT3, ANKUB1, ANXA4, ARHGAP22, ARHGAP24, ARHGAP6, ATXN1, BCAT1, BCL2, BNC2, CARMIL1, CASK, CD74, CDK6, CIITA, CLEC7A, CPED1, CREB5, CSGALNACT1, CYRIB, DEPTOR, DTNA, ELMO1, EPS15, FAM177B, FCHSD2, FER, FMN1, FMNL3, FOXN3, FRMD4A, FRMD4B, GARNL3, GAS2L3, GPR34, HLA-DRA, HLA-DRB1, IGSF21, ITM2B, ITPR2, KHDRBS2, L3MBTL4, LDLRAD4, MAML2, MAML3, MED12L, MEF2A, MERTK, MRC1, MSR1, NAALADL2, NCKAP5, OGFRL1, P2RY14, PALD1, PDE3B, PICALM, PID1, PLEKHG1, PLXDC2, PRKCH, PSMA1, PSME4, PTEN, PTPRE, QTMAN, RAPH1, RNF150, ROCK1, RTN1, SDK1, SELENOP, SESN1, SFMBT2, SLC1A3, SLC40A1, SLC4A7, SLC8A1, SPRED1, SRGAP1, ST3GAL6, ST6GAL1, SYNE1, TANC2, TCF12, USP53, VOPP1, ZNF846

Column: NIHMS1835045-supplement-Supp_table_37.xlsx-Sheet1-MP_NFkB_gene_symbol
Caption: (MP), monocytes (MO), conventional dendritic (cDC1 and cDC2) and proliferating myeloids (Figs. 4A, S23-27, **Tables S37**)
Genes (96): ACSL1, ANKRD12, ARHGAP31, ARHGEF10L, AZIN1, B4GALT1, BAZ1A, BID, BIRC3, CCL2, CCL3, CCL3L1, CCL4, CCL4L2, CCL8, CD58, CD74, CD83, CFLAR, CLIC4, CTSB, CXCL2, CXCL3, DAPK1, DDX21, DMXL2, DOCK4, DRAM1, EBI3, ELL, EPB41L3, ETS2, FTH1, GCH1, HCK, HIF1A, HIVEP1, HIVEP2, HLA-DQA1, HLA-DRA, HLA-DRB1, HNRNPC, ICAM1, IER3, IFNGR2, IRAK2, ITPR2, KLHL5, KYNU, LITAF, LYN, MB21D2, MCTP1, NAMPT, NBPF19, NCF1, NFE2L2, NFKB1, NFKB2, NFKBIA, NFKBID, NFKBIZ, NRP2, PEAK1, PFKFB3, PLEK, PSTPIP2, PTPRJ, QKI, RAB20, RAPGEF1, RASGEF1B, RBM47, RDX, REL, RELB, RGL1, RHOQ, RNF144B, SAMSN1, SAT1, SQSTM1, SRGN, ST3GAL1, SUSD6, TANK, TFRC, TLR2, TNFAIP2, TNFAIP3, TNIP1, TRAF3, TYMP, ZC3H12C, ZFP36, ZHX2

Column: NIHMS1835045-supplement-Supp_table_37.xlsx-Sheet1-MP_OSM_gene_symbol
Caption: (MP), monocytes (MO), conventional dendritic (cDC1 and cDC2) and proliferating myeloids (Figs. 4A, S23-27, **Tables S37**)
Genes (97): ACSL1, AGFG1, APP, ARHGAP18, ARHGAP26, ARHGEF10L, ARL4C, B4GALT1, C5AR1, CEMIP2, CHSY1, CMIP, CR1, CREM, CTSA, CTSB, CTSL, DDX21, DNM2, DOCK4, DUSP1, EIF4G3, ELL, ELL2, EMP1, EPAS1, EPB41L3, F13A1, FAM20A, FCER1G, FCHSD2, FGF13, FOS, FOSL2, FRMD4A, FTH1, GNA13, GOLGA4, HBEGF, HCK, HIF1A, IL2RA, IQSEC1, JDP2, LAPTM5, LGMN, LILRB5, LITAF, LMNA, LYVE1, MAT2A, MB21D2, MCL1, MKNK1, MRC1, MSR1, NAMPT, NEURL2, PHF20, PLAUR, PLSCR1, PLTP, PPARD, RAB20, RAB31, RBMS1, RGL1, RNF149, RUNX1, SAMSN1, SAT1, SEC14L1, SH2B3, SH3BP5, SH3RF3, SIPA1L1, SLC11A1, SLC16A10, SLC2A3, SLC9A9, SLCO2B1, SRGN, ST3GAL1, STAB1, STARD13, STAT3, SUSD6, TBC1D14, TFRC, TGFBI, THBS1, TNS3, TTYH3, TYMP, USP36, WDFY3, ZFP36

Column: NIHMS1835045-supplement-Supp_table_37.xlsx-Sheet1-MP_TREM2__gene_symbol
Caption: (MP), monocytes (MO), conventional dendritic (cDC1 and cDC2) and proliferating myeloids (Figs. 4A, S23-27, **Tables S37**)
Genes (97): ABCC3, ABR, ADAM17, ALCAM, ALOX15B, ANKRD28, ANKRD44, ANXA2, ARHGAP10, ARID5B, CAMK1D, CBLB, CCDC88A, CD44, CD9, CEP170, CORO1C, CPM, CSGALNACT2, CYP27A1, DENND4C, DHRS9, DMXL2, DOCK10, DOCK4, DPEP2, FCHO2, FGR, FMNL2, FNDC3A, GCLC, GK, GLDN, GPNMB, GPRIN3, IQGAP2, ITGAX, KCNAB2, KCNE1, KIF13B, KLF6, LDLRAD3, LGALS3, LIMS1, LPL, MACROH2A1, MAML2, MAP4K3, MBP, MDFIC, MGAT1, MITF, MSR1, MYO1E, MYO9B, NABP1, NHSL1, NPL, P2RX7, PARVG, PDE4DIP, PDE8A, PIK3CB, PIK3R5, PLA2G7, PLCL1, PLXDC2, PLXNC1, PPARG, PRKCE, RAPGEF1, RASAL2, RDX, SAT1, SDC2, SETDB2, SGK3, SIPA1L1, SLC16A10, SLC22A15, SNTB1, SOAT1, TANC2, TBC1D2, TBC1D8, TESK2, TEX2, TFPI, TPRG1, TRERF1, TRIO, TUT7, VIM, VMP1, XYLT1, ZNF438, ZNF804A

Column: NIHMS1835045-supplement-Supp_table_37.xlsx-Sheet1-MP_transitional_gene_symbol
Caption: (MP), monocytes (MO), conventional dendritic (cDC1 and cDC2) and proliferating myeloids (Figs. 4A, S23-27, **Tables S37**)
Genes (98): ABCA6, ADAMTS10, ADAMTS2, AGFG1, ALOX15B, ANKS1A, AOAH, AP2A2, APBB1IP, ATP10A, ATP8B4, CD163, CELF2, CERS6, CHST11, CLEC10A, CMKLR1, CR1, CSF1R, CUX1, CYRIB, DENND1A, DEPTOR, DGKD, DOCK2, DOCK5, DPYD, EIF4G3, EXT1, FAM117B, FAM13A, FLI1, FOXN3, FYB1, GALNT2, GAS7, GFOD1, GFRA2, GNAQ, HDAC9, HNMT, IL17RA, IRAK3, ITGAM, JARID2, JAZF1, KLF7, LDLRAD4, LHFPL6, LRMDA, LYVE1, MAF, MAML3, MAP3K8, MARCO, MDFIC, MEGF9, MERTK, MRC1, MS4A4E, MS4A6A, MTSS1, MYO1F, NAIP, NRP1, PARP8, PDK4, PREX1, PRKCA, PRKCB, PRKCH, PSTPIP2, PTPRJ, RAB31, RGL1, RIN2, RREB1, RTN1, SLC11A1, SLC9A9, SRGAP2, SRGAP2B, SSH2, STAB1, TBC1D22A, TBXAS1, TET3, TNFRSF11A, TNRC18, TXNIP, UTRN, VAV3, VSIG4, WDFY2, ZCCHC2, ZEB2, ZFHX3, ZMYND8

Column: NIHMS1835045-supplement-Supp_table_37.xlsx-Sheet1-cDC1_gene_symbol
Caption: (MP), monocytes (MO), conventional dendritic (cDC1 and cDC2) and proliferating myeloids (Figs. 4A, S23-27, **Tables S37**)
Genes (96): ADAM19, ADAM28, AFF3, AIM2, AKNA, ANKRD44, AUTS2, B2M, BANK1, BASP1, BCL11A, BCL6, CADM1, CAMK2D, CARD11, CCDC6, CCSER1, CD226, CD74, CIITA, CLEC9A, CLNK, CPVL, DAPP1, DENND1B, DIPK1A, DNASE1L3, DOCK10, DST, ENOX1, ETV6, FAM135A, FARS2, FLT3, FNBP1, FUT8, FYN, GNG7, HDAC9, HIPK2, HIVEP2, HLA-DPA1, HLA-DPB1, HLA-DQA1, HLA-DQB1, HLA-DRA, HLA-DRB1, HSH2D, ID2, IDO1, INPP5D, IRF8, KCND3, LDLRAD3, LRRK2, MCOLN2, NCALD, NEDD9, NEGR1, NLRC5, NUBPL, NUP210, PACS1, PDE7A, PIK3CB, PLCG2, PLPP1, PRKCB, PTK2, RAB7B, RABGAP1L, RHEX, RIPOR2, RUBCNL, SAMD12, SDK1, SEL1L3, SETBP1, SHTN1, SIPA1L3, SLAMF7, SLC24A4, SLC38A1, SLC9A7, SUB1, SULF2, TOX, TRERF1, UVRAG, VAC14, VAV3, VOPP1, WDFY4, ZBTB46, ZEB1, ZNF366

Column: NIHMS1835045-supplement-Supp_table_37.xlsx-Sheet1-cDC2_gene_symbol
Caption: (MP), monocytes (MO), conventional dendritic (cDC1 and cDC2) and proliferating myeloids (Figs. 4A, S23-27, **Tables S37**)
Genes (92): ADAM28, AFF3, ANKRD44, AOAH, ARHGAP15, BCL2, CAMK1D, CCSER1, CD74, CD86, CELF2, CHPT1, CHST11, CIITA, CLEC10A, CLEC7A, CSF2RA, DEPTOR, DOCK10, DOCK5, DOCK8, DPYD, ENTPD1, FAM117B, FGD4, FLT3, FOXP1, FYN, GPAT3, GPRIN3, HDAC9, HERPUD1, HLA-DPA1, HLA-DPB1, HLA-DQA1, HLA-DQB1, HLA-DRA, HLA-DRB1, HLA-DRB5, IFNGR1, IGSF21, IKZF1, IL13RA1, IL18R1, IL1R2, INSR, ITPR1, JAML, JAZF1, KLHL5, MAML3, MBNL1, MEF2A, MS4A4E, MSR1, NHSL1, OGFRL1, PCNX2, PDE3B, PDE7A, PHLPP1, PICALM, PIP4K2A, PLXDC2, PRKCE, PRKCH, PSTPIP2, PTPRC, PTPRE, REL, RGS1, RPS6KA3, RTN1, RUNX2, SIPA1L1, SLC8A1, SMAP2, SORL1, SPECC1, SRGAP1, SRGN, SSH2, STK17B, TLR2, TMCC3, TRERF1, TXNIP, USP53, UTRN, UVRAG, XYLT1, ZFP36L2

Column: NIHMS1835045-supplement-Supp_table_37.xlsx-Sheet1-prolif_Myeloids_gene_symbol
Caption: (MP), monocytes (MO), conventional dendritic (cDC1 and cDC2) and proliferating myeloids (Figs. 4A, S23-27, **Tables S37**)
Genes (96): AFG2A, ANLN, APOLD1, ASPM, ATAD2, ATAD5, BARD1, BLM, BRCA1, BRCA2, BRIP1, BUB1B, C21orf58, CCDC18, CENPE, CENPF, CENPI, CENPK, CENPP, CENPU, CEP128, CEP152, CEP192, CIP2A, CIT, CKAP5, CLSPN, DEK, DEPDC1B, DIAPH3, DNMT1, DOCK10, DTL, EZH2, FAF1, FANCA, FANCC, FANCD2, FANCI, GEN1, GTSE1, HELLS, HMGB2, KIF11, KIF14, KIF15, KIF18B, KIF20B, KIFC1, KNL1, KNTC1, LIN54, LMNB1, MELK, MKI67, MMS22L, MPHOSPH9, NASP, NCAPD3, NCAPG, NCAPG2, NDC80, NSD2, NUF2, NUSAP1, POLA1, POLE2, POLQ, PRIM2, PRKCA, PRKDC, RAD51B, RBL1, RFC3, RFWD3, SCMH1, SGO2, SMC2, SMC4, SPC25, SRSF10, STAG1, STIL, TACC3, TCF19, TMPO, TOP2A, TOPBP1, TPX2, UHRF1, VRK1, WDHD1, WDR76, XPO1, ZGRF1, ZNF367

Column: NIHMS1835045-supplement-Supp_table_34_11.xlsx-control_LMNA-Gene
Genes (118): ABCC11, ADAMTS4, ADAMTS6, ALDH1A2, ANGPTL4, ANGPTL5, ANO1, ANTKMT, APOD, AQP3, ARL4D, ARSJ, BHMT2, BMPER, CACNA1E, CCDC71L, CD84, CD9, CDKL5, CENPL, CFD, CLEC11A, CNNM2, CNTN4, COXFA4L2, CRACR2A, CYB561D1, CYP1B1, DDX49, DEPDC1B, DKK2, DYSF, EMP3, ENTPD1, FBXO34, FSTL3, FXYD5, GDAP1L1, GJA4, GLA, GON7, GRAMD1B, GRIP1, GRN, GUCY1A1, HS6ST3, HTR2B, HTR2C, IGFBP5, IGFBP6, ITLN1, KCND3, KCNJ2, KIAA0513, KIF26B, KRT18, KRT8, LIPC, LMO3, MARCHF2, MASP1, MEGF11, MEST, MTMR11, MYH11, MYH6, NHSL2, NR2F2, NSG1, NT5E, NTN1, OPCML, OSBPL3, OTUD1, PARD6G, PDE4D, PGCKA1, PI16, PIGP, PLAT, PLTP, PPP1R3C, PRDX5, PTGIS, PTHLH, PTPN3, QSOX1, RAMP2, RFX8, RNF212B, RNLS, RPL18A, RTN4RL1, S100A4, S100A6, SALL1, SCN10A, SEMA3A, SEMA4D, SERPINB1, SLC46A3, SLC8A3, SPATA22, SPDL1, SREBF1, STK26, STXBP5L, SYNM, TCEAL9, TIMP1, TIPE3, TLL1, TMEM100, TNC, TTC9, VHL, WDR49, ZBTB7C

Column: NIHMS1835045-supplement-Supp_table_34_11.xlsx-control_PKP2-Gene
Genes (35): ACTB, APOD, BMPER, C1R, CCDC3, CHRM5, CLU, COL3A1, CTSC, CYB5R1, DKK2, DYSF, GATA4, H3-3B, HSPB1, LAPTM4B, LDHA, NEGR1, NPPC, PDE4D, PGCKA1, PPFIA2, PTGIS, PTHLH, PTMA, RELB, RIC3, RPL13A, S100A6, SEMA4D, SERPINB1, SGSM1, SLC4A7, TIMP1, TM4SF1

Column: NIHMS1835045-supplement-Supp_table_34_11.xlsx-control_PVneg-Gene
Genes (41): ADAMTS2, ADAMTS4, AK5, ALDH1A2, ANGPTL4, ANKRD55, AQP3, CC2D2B, CCDC3, CEMIP2, COA3, EMP3, FGR, HBB, HYDIN, INHBA, ITLN1, LIPC, LRRC4C, MTHFD2, MYH11, NPTXR, NRXN1, NTN1, PGCKA1, PKD1L3, PLAT, QSOX1, RTN4RL1, SBSPON, SERPINB1, SLC35E4, SLC8A3, SMTNL2, SORCS1, TBX20, TIMP1, TIPE3, TMEM108, WNT9B, ZNF804B

Column: NIHMS1835045-supplement-Supp_table_34_11.xlsx-control_RBM20-Gene
Genes (71): ACTB, ADAMTS6, AK5, ALDH1A2, ANO5, APCDD1, APOD, AQP3, ATP8A2, B2M, BMPER, CAB39L, CALCRL, CC2D2B, CDKL5, CDKN2D, CEMIP2, CNTN4, CYP1B1, DYSF, EMP3, ENTPD1, FBXL15, FBXO34, HFE, HS3ST1, HSPB1, IFI27, IGFBP5, IGFBP6, INHBA, ITGA8, KIAA1755, LSR, MEIS2, MRAS, MT-CYB, MTMR11, MYH11, NEGR1, NPPC, NRG3, NTN1, OPCML, PDE4D, PLAT, PLN, PTHLH, PTPN3, QSOX1, RAMP2, RTN4RL1, S100A6, SCN10A, SEMA3A, SERPINB1, SGCD, SMYD2, STING1, TECRL, TECTA, TIMP1, TLL1, TMEM100, TMEM108, TMEM178B, TNC, TRIML2, WNT9B, XKR4, ZNF804B

Column: NIHMS1835045-supplement-Supp_table_34_11.xlsx-control_TTN-Gene
Genes (165): ACTB, ADAMTS1, ADAMTS4, ADAMTS6, AK5, AKAP19, ALDH1A2, ALPL, ANGPTL4, ANGPTL5, ANKRD55, ANO1, ANO4, AP3M2, APBB1IP, APOD, AQP3, AREG, ATP13A3, ATP1B1, ATP6V1F, B2M, BFSP1, BMPER, C1QC, C5AR2, CALCRL, CAVIN3, CC2D2B, CCL2, CD84, CD9, CDKL5, CEMIP2, CEP85, CFD, CHMP2A, CHST2, CLU, CTSC, CYP1B1, DGKK, DKK3, DOK5, DYSF, EEF1A1, EEF2, EMCN, EMP3, ENO1, ENTPD1, FBXO34, FGFR3, FTL, FXYD5, GJA4, GNA14, GORASP2, GPAA1, GUCY1A1, HLA-A, HRCT1, HSPA5, HSPB1, HSPB8, IER3, IFI27, IFITM3, IGFBP6, INHBA, ITM2B, KCNJ16, KCNJ2, LDHA, LIPC, LRIG3, LSR, LTC4S, MARCHF3, MASP1, MEIS2, MEST, MET, MGP, MGST1, MMRN2, MRPL17, MTMR11, MYH11, NDST3, NHSL2, NPPC, NTN1, OPCML, OSBPL3, OST4, PCDH15, PDE1A, PDE4D, PFN1, PGCKA1, PLA2G2A, PLAT, PLVAP, PPEF1, PPP1R3C, PRDX1, PRDX5, PTHLH, PTMA, QSOX1, RABAC1, RAMP2, RAMP3, RHOC, RNASE1, RPL15, RPL29, RPL34, RPL35, RPL35A, RPL6, RPL7, RPLP0, RPLP2, RPS15, RPS16, RPS18, RPS2, RPS23, RPSA, RTN4RL1, S100A11, S100A4, S100A6, SCN10A, SDHAF1, SELENOM, SEMA3A, SERPINB1, SERPINB9, SGCD, SH3BGRL3, STAB1, TAX1BP3, TCEAL9, TIMP1, TIPE3, TLL1, TM4SF1, TMEM108, TMSB4X, TNC, TNXB, TOMM22, TPBG, TRIML2, TRPM3, TSPAN12, UBE3D, UQCR11, VAMP5, XKR4, ZNF804B, ZNF99

Column: NIHMS1835045-supplement-Supp_table_45_4.xlsx-LMNA_control-Gene
Genes (73): ACSL1, ACTC1, ADAMTS10, CCL3, CCND3, CEBPD, CHKA, CHPT1, CLEC4E, COL9A2, CPM, CSGALNACT1, CXCR4, DDIT4, DUSP1, ELL2, FAM117B, FAM153A, FGL2, FKBP5, FOS, GALNT2, GDAP1, GFOD1, GLO1, GRB10, GSTP1, HERPUD1, INSR, KCNE1, KLF9, LINGO1, LONRF1, LRRC37A, MB, MPPED2, MYH7, MYL2, NBPF26, NETO2, NHSL1, NPPA, NPPB, NUP210L, OGFRL1, PDE3B, PDK4, PKP2, PRKCH, PROCR, PSTPIP2, RCAN1, RGS1, RIOK1, RNF175, SH3BP5, SLC19A2, SRGAP2, SRGAP2B, SRGAP2C, ST6GALNAC3, TAMALIN, TG, TMEM220, TNFRSF21, TNNC1, TNNI3, TSC22D3, TXNIP, ZBTB16, ZDHHC14, ZNF230, ZNF706

Column: NIHMS1835045-supplement-Supp_table_45_4.xlsx-PKP2_control-Gene
Genes (10): ALDH1L2, CCND3, CHPT1, CSGALNACT1, FAM117B, HERPUD1, KLF9, SPDYE16, TEX14, TSC22D3

Column: NIHMS1835045-supplement-Supp_table_45_4.xlsx-PVneg_control-Gene
Genes (16): ALDH1L2, CCL3, CFAP410, CLUH, CSGALNACT1, ENO2, FAM177B, HELB, KIAA1191, LDHB, LONRF1, NEDD4, NPPB, PLAG1, TMEM220, ZNF263

Column: NIHMS1835045-supplement-Supp_table_45_4.xlsx-RBM20_control-Gene
Genes (23): ACTA1, CCND3, CSGALNACT1, DUSP1, FGL2, FKBP5, FOS, HERPUD1, KIAA1191, MAP3K6, MB, MPPED2, MYH7, MYL2, NHSL1, NPPB, PRKCH, PSTPIP2, SARAF, TPST1, TXNIP, USP53, ZBTB16

Column: NIHMS1835045-supplement-Supp_table_45_4.xlsx-TTN_control-Gene
Genes (82): ACTA1, ACTC1, ADGRG6, AGPAT5, ANKRD22, ARRDC3, C21orf91, CCNB1IP1, CCND3, CD163, CFAP410, CHCHD10, CHPT1, CPM, CSGALNACT1, DLG2, ELMO1, ERLIN2, FAM117B, FAM216A, FAR2, FGD2, FHL1, FKBP5, FMN1, GCNT1, GLCCI1, GRB10, HERPUD1, HSPH1, HYLS1, INSR, KCNE1, KCTD3, KIAA0513, KLF9, LDHB, LONRF1, LPCAT2, MB, MPPED2, MS4A6E, MT-ATP6, MT-CO1, MXD3, MYH7, MYL2, NCK2, NHSL1, NPPB, OGFRL1, P2RY12, PDE3B, PDK4, POFUT1, PPM1K, PRIMPOL, PRKCH, PSTPIP2, PTPRG, RCAN1, RGP1, SANBR, SARAF, SEMA6D, SLC1A3, SLITRK4, SMAP2, SRGAP1, STAMBPL1, TMED10, TMEM220, TNNC1, TNNI3, TPD52, TRNP1, TSC22D3, UBE3D, VXN, YAF2, ZBTB16, ZNF846

Column: NIHMS1835045-supplement-Supp_table_64.xlsx-control_LMNA-Gene
Caption: genes; and immune AD3, expressing OSMR and cytokine responsive genes (Figs. 5E-F, S36, Table S60-**64**)
Genes (41): ACACA, ACSS2, APOE, CALB2, CAP2, CCL2, CD44, ELANE, ELOVL6, FAM241A, FASN, FGF7, GLIS2, HSPA12A, IL1R1, KAZN, KCNE1, LBP, LRP4, ME1, MEF2C, MEST, MPC1, NLRC5, OLFM2, OSMR, PIM1, PLA2G2A, PLEKHH1, PNPLA3, PPP1R3B, PRICKLE1, PRUNE2, RTN4RL1, S100A4, SCD, SEPTIN9, SLC4A4, SNTB1, SREBF1, TNS3

Column: NIHMS1835045-supplement-Supp_table_64.xlsx-control_PKP2-Gene
Caption: genes; and immune AD3, expressing OSMR and cytokine responsive genes (Figs. 5E-F, S36, Table S60-**64**)
Genes (253): ABCA7, ABCC6, ABCD2, ABCG1, ACACA, ACLY, ACTN1, ADA, ADAM19, ADAMTS19, ADORA1, AFAP1, AFP, AGPAT2, ALG9, AMPH, ANGPTL2, ANGPTL8, ANKRD50, ANO5, ANXA11, APBB1IP, APOC1, APOE, ARHGDIB, ARHGEF16, ARHGEF40, ARL4D, ASAP3, BCL3, BHLHE40, C14orf180, C3, CALB2, CAP2, CASQ2, CCBE1, CCL2, CCNP, CD163, CDK6, CEACAM8, CEP170, CHCHD10, CHST11, CHST15, CILP, CKMT2, CMIP, COL15A1, COL18A1, COL27A1, COL5A1, COL5A3, COL6A2, COLGALT1, CS, CYP26B1, CYTH4, DAB2IP, DGAT1, DGAT2, DHDDS, DHFR2, DLAT, DLC1, DMRTA1, DSEL, EFNB1, ELANE, ELOVL5, ELOVL6, ETV1, FADS1, FAM43A, FASN, FERMT1, FGF7, FHL2, FHOD1, FKBP10, FLNB, FN1, G0S2, GADD45A, GALE, GAS7, GCKR, GCOM1, GLIS2, GLT8D2, GLYCTK, GNA14, GPAM, GRAMD4, GUCY1A1, GUCY1B1, GYS1, HES1, HIC1, HPSE2, HRCT1, HSPA12A, ICAM3, IDH1, IER5L, IGDCC4, IL1R1, IRF8, ITGA3, ITGAX, ITGBL1, KANK4, KAZN, KIAA1755, KIF4A, KIFC3, KLHL31, LAMA4, LENG1, LPCAT2, LRP1, LRRC45, LSAMP, LSP1, LYSMD2, MAFB, MAP3K1, MARCKSL1, MARCO, ME1, MEF2C, MEIS3, MEST, MGAT3, MGLL, MICALL1, MICALL2, MIDEAS, MIDN, MILR1, MLX, MME, MMP11, MMP15, MOGAT1, MPC1, MPP7, MRC2, MSC, MT-ATP6, MT-CO2, MYBPC3, NAV1, NCKAP1L, NDUFAF4, NDUFC2-KCTD14, NEK6, NEURL1B, NFATC4, NID2, NKD2, NLRC5, NOMO2, NRCAM, OAF, OLFM2, PAM16, PAPSS1, PAX8, PCDH18, PCDH7, PDE10A, PDE1C, PDGFRB, PDXK, PECAM1, PGP, PIM3, PKM, PKNOX2, PLA2G2A, PLAU, PLEKHG3, PLEKHH1, PLEKHH3, PLXND1, PNPLA3, PPM1F, PPP1R3B, PRDM6, PRICKLE1, PRRT4, PRRX1, PTGIR, PTGIS, PTPN3, PXMP2, RARB, RCSD1, RET, RHBDD3, RRP1B, RTN4RL1, RUNX1T1, S100A4, SAMD1, SCARA5, SCD, SEPTIN9, SERPINH1, SGK2, SLC2A3, SLC2A6, SLC2A9, SLC33A2, SLC36A2, SLC4A4, SLC6A6, SLC7A1, SNCG, SNTB1, SREBF1, SSTR2, STEAP4, STING1, SYNDIG1, SYNM, SYNPO, TBX2, TGFBI, TGM2, TGM3, THRSP, TIMM21, TKT, TMC6, TMEM120B, TMOD1, TMPRSS5, TMTC4, TNFRSF11B, TNFRSF19, TOMM40L, TPST2, TRIM35, TRIM47, TYR, TYSND1, UCP1, VASH1, VIPR2, ZNF589

Column: NIHMS1835045-supplement-Supp_table_64.xlsx-control_RBM20-Gene
Caption: genes; and immune AD3, expressing OSMR and cytokine responsive genes (Figs. 5E-F, S36, Table S60-**64**)
Genes (33): ABLIM2, ANKRD30A, BHLHE40, CCL2, CD151, CSF1, DAB2IP, DPT, DTNA, ELOVL6, FRMD4B, GNA14, GRID2, IGFBP4, KAZN, KCNE4, LBP, LEP, ME1, MEST, NAV3, OLFM2, PDGFRB, PLAC9, PLCXD3, POU6F2, PRICKLE1, RTN4RL1, S100A10, S100A4, SLC2A5, THRSP, TIMP1

Column: NIHMS1835045-supplement-Supp_table_50.xlsx-control_LMNA-Gene
Genes (26): ADAMTS12, APOD, ASPM, C7, CCL2, CDC25C, CDCA2, CFD, CLSPN, FGF12, FHL2, FN1, G0S2, GRXCR2, LAMA4, LRP4, MELK, MKI67, MT-ATP6, MT-ND3, MT-ND4, PLA2G2A, RBM20, STX16, TACC2, TOP2A

Column: NIHMS1835045-supplement-Supp_table_50.xlsx-control_PKP2-Gene
Genes (29): ASPM, BRCA2, CDH2, CHAF1A, DIAPH3, FGF12, FHL2, FHOD3, G0S2, GTSE1, GUCY1A1, H4C3, HELLS, KLRC1, LRP4, MKI67, MT-ND3, MYH6, MYOM3, NCAPH, NR2F2, PDE1C, PDE3A, PLA2G2A, RYR2, SLC8A1, TECRL, TOP2A, ZBTB6

Column: NIHMS1835045-supplement-Supp_table_50.xlsx-control_TTN-Gene
Genes (10): APOD, BRDT, C7, CFD, G0S2, GRXCR2, PLA2G2A, TNC, TOP2A, WDR62

Column: NIHMS1835045-supplement-Supp_table_55.xlsx-control_LMNA-Gene
Genes (300): ABCG1, ABRA, ACO2, ACSS2, ACTB, ACTG1, ACTN2, ADAMTS4, ADAMTS8, ADCY5, ADGRE1, ADRA1A, ADRB1, AKAP6, ALPK2, ANK1, ANKRD2, ANO5, APOD, ARL6IP5, ASB10, ASB11, ASB15, ASB18, ASB2, ASIC2, ASS1, ATP1B1, ATP2A2, ATP5MC1, AZGP1, B3GALNT1, B4GALNT3, BCL11A, BCO2, BDNF, BEST3, BRMS1, BSG, BTG1, BZW2, C14orf180, C7, CACNA1C, CACNB2, CASZ1, CAVIN3, CBR1, CCDC141, CCL2, CCN1, CCSER1, CD14, CD36, CD63, CDC42EP3, CFAP299, CFD, CHRDL2, CHRM2, CKM, CKMT2, CLCF1, CLIC5, CMTM6, CNTN6, CNTNAP3, CORIN, CPLX3, CPNE5, CPVL, CRYAB, CSDC2, CTSC, DCC, DDX39A, DGLUCY, DHRS3, DMD, DOCK3, DPF3, DPY19L2, DSP, DYSF, EGF, EIF1B, ELANE, ELP6, EMCN, ENO1, ENO3, EPB41, ERBB4, ESRRG, EXTL3, FABP3, FADS2, FAM107A, FAM163A, FBN2, FBXO40, FGD6, FGF12, FHL2, FHOD3, FILIP1L, FN3K, FSD2, FYB2, G0S2, GAB3, GABRA4, GAS2, GATA4, GBX1, GEM, GGT7, GIMAP7, GON7, GPC5, GPI, GRAMD1B, GRIK1, GRIP2, GRXCR2, GXYLT2, H3-3B, HACD1, HEY2, HGF, HIC1, HMGN3, HOMER1, HOOK2, HSF4, HSPB1, HSPB3, HSPB7, IFITM3, INHBA, INPP4B, IRX4, KCNIP2, KCNJ8, KCNQ1, KIFC3, KLHL31, LBH, LDB3, LRP4, LRRC2, LRRC39, LRRTM3, MAP3K20, MAST4, MGP, MITF, MKRN3, MLIP, MMD, MRGPRF, MRPS6, MT-CO1, MT-ND2, MT-ND4, MTUS2, MUC6, MYBPC3, MYH14, MYH6, MYH7, MYH7B, MYL12A, MYL3, MYL6, MYLK3, MYOCD, MYOM1, MYOM2, MYOM3, MYOZ2, NEBL, NEK10, NEXN, NGF, NKX2-5, NPAS2, NPPC, NR4A3, NUDT4, PACRG, PAIP2B, PATJ, PCDH7, PDE3A, PDE4D, PDE7A, PDLIM4, PDLIM5, PGCKA1, PHACTR1, PHF5A, PIM1, PIP5K1B, PKP2, PLA2G2A, PLCL1, PLCL2, PLCXD3, PLN, PLP1, POLR2F, POLRMT, POPDC2, PPARGC1B, PPP1R12B, PPP1R13B, PPP1R13L, PPP1R16A, PPP1R1C, PPP1R3A, PPP1R3C, PPP1R42, PRDX6, PRKCQ, PRSS48, PTGES2, PTP4A3, PYGM, RAMP1, RARRES1, RASGRP3, RBM24, RGS3, RGS6, RIC3, RNF207, RNF212B, RPL3L, RPLP0, RRAD, RYR2, S100A4, S100A6, SELENOK, SEMA7A, SGCD, SH3RF2, SLC15A3, SLC16A7, SLC1A2, SLC25A4, SLC27A3, SLC2A4, SLC35F2, SLC41A1, SLC4A3, SLC7A14, SLC8A1, SLCO5A1, SLITRK6, SMYD1, SOCS3, SORBS2, SPDYE1, SPEG, SPHKAP, SPMIP5, SPP1, SPRY1, STK33, STUM, TACC2, TBX20, TECRL, TENM2, TESC, THBS2, TMEFF2, TNFAIP6, TNFRSF12A, TNIK, TNNT1, TNNT2, TOB1, TOGARAM2, TPM2, TRAPPC3, TRDN, TRIM54, TRIM55, TRIM63, TRPM4, UGT2B4, UQCRH, USP2, VEGFD, VSIG4, WNK2, ZPBP

Column: NIHMS1835045-supplement-Supp_table_55.xlsx-control_PKP2-Gene
Genes (152): ABCF1, ACTN1, ADAMTS4, ADARB1, ADH1B, AKAP6, ALPK2, ALPK3, ANGPTL4, ANTKMT, ARHGAP23, ASB2, ATP2A2, B4GALNT3, BGN, BHLHE40, BZW2, CACNB2, CAP2, CBR1, CCDC80, CCL2, CD200, CD34, CDC42EP3, CDIN1, CHRM2, CILP, CLCF1, CMTM8, CMYA5, CNTN6, COL4A5, CORIN, CPNE5, CPVL, CTNNAL1, CTSC, CTXND1, DAPK3, DLEU7, DOCK3, EMCN, ENO1, ERI2, FADS2, FAM110B, FAM50A, FBN2, FBXO40, FGF12, FGF7, FHL2, FILIP1, FLOT1, G0S2, GATA4, GCNT2, GPR22, GRAMD1B, GRIK1, HAS2, HES1, HGF, HOPX, IER5L, IL34, INSRR, KCNQ1, KLHL31, LBH, LDHA, LOXL3, LRRTM3, LSAMP, MEDAG, MEOX1, MGP, MKRN3, MMD, MRC2, MYH14, MYH6, MYO18B, MYOCD, NAMPT, NGF, NID2, NPAS2, NR4A2, NR4A3, NRP1, NUDT4, OAF, OSMR, PDE10A, PDGFRB, PGCKA1, PGP, PKP4, PLCL2, PLEKHA4, POLR2F, PPARGC1B, PPFIBP1, PPP1R1C, PRICKLE1, PTGIR, PTGIS, RASSF3, RGS3, RHD, RIC3, RRAD, RRBP1, RWDD1, SH3RF2, SHMT1, SLC7A6OS, SLC8A1, SLC9C1, SMC1A, SMYD1, SNTB1, SOCS3, SPHK1, SPHKAP, SPRY1, ST3GAL4, ST6GALNAC2, STAT3, STEAP4, TANC1, TBX18, TBX20, TECRL, TENM2, TGM2, THBS2, TM4SF1, TMEFF2, TMPRSS12, TNC, TNFAIP6, TNFRSF12A, TNFRSF19, TPBG, TPM2, TYR, USHBP1, VWC2, ZEB2

Column: NIHMS1835045-supplement-Supp_table_55.xlsx-control_PVneg-Gene
Genes (438): ABCC9, ABLIM1, ABRA, ACADVL, ACO2, ACSS2, ACTA1, ACTB, ACTC1, ACTG1, ACTN2, ADAMTS15, ADCY5, ADIRF, ADPRHL1, ADRA1A, ADRB1, AGPAT2, AKAP6, ALPK2, ALPK3, ANK1, ANKRD1, ANKRD2, ARL4D, ASAH1, ASAH2B, ASB10, ASB11, ASB15, ASB18, ASB2, ATP1A2, ATP1B1, ATP1B3, ATP2A2, ATP5F1B, ATP5F1D, ATP5IF1, ATP5MC1, ATP5MC3, ATP5MJ, AZGP1, B3GALNT1, B4GALT1, BCL11A, BCO2, BEST3, BHLHE40, BZW2, C10orf71, C14orf180, C3, CACNA1C, CACNA2D3, CACNB2, CADPS, CAP2, CASQ2, CASZ1, CBR1, CCDC141, CCDC9B, CCL2, CCSER1, CCT8, CD14, CD36, CD63, CD9, CDH13, CDH2, CDIN1, CFAP77, CFD, CFL1, CHRM2, CIAO2B, CKM, CKMT2, CLGN, CLIC5, CLU, CMYA5, CNTN5, CNTN6, CNTNAP3, COCH, COQ10B, COQ9, CORIN, CORO6, COX17, COX5A, COX7A1, COX7A2, COX7C, CPEB4, CPLX3, CPNE4, CPNE5, CPNE9, CPVL, CRIP2, CRYAB, CSDC2, CSRP3, CST3, CTNNA3, CYC1, CYP2J2, DAPK2, DAPK3, DAZAP2, DDIT3, DDX39A, DDX4, DES, DGLUCY, DMD, DNAH11, DOCK3, DPF3, DPY19L2, DRC11, DSP, DUSP1, EDF1, EHD4, ENO3, ERBB4, ESRRB, ESRRG, EYA1, EYA4, EYS, F5, FABP3, FAIM2, FBLIM1, FBN2, FBXO40, FGF1, FGF12, FHIP1A, FHIT, FHL1, FHL2, FHOD3, FILIP1, FRY, FSD2, FTH1, FTL, FYB2, G0S2, GABARAP, GABRA4, GADD45B, GAPDH, GAS2, GATA4, GCNT2, GIPR, GMPR, GOT1, GPA33, GPAA1, GPAT3, GPC1, GPC5, GPX3, GRAMD1B, GRIP2, GRXCR2, H3-3B, HACD1, HACL2, HDAC9, HES1, HEXIM2, HEY2, HMGN3, HOMER1, HOOK2, HSF1, HSPA1A, HSPB1, HSPB3, HSPB7, IDH2, IFITM2, IL15RA, INPP4B, ITGA7, KBTBD12, KCNQ1, KLF10, KLHL31, KLHL7, LAMTOR5, LARP6, LDB3, LDHB, LDLR, LGALS1, LMO7, LMOD2, LPL, LRRC2, LRRC39, LRRC53, LRRFIP2, LRRTM3, LXN, MAGI1, MAOB, MAP3K20, MARCHF11, MARCKSL1, MASP1, MAST4, MCFD2, MDH1, ME1, MEIS2, MITF, MLF1, MLIP, MPP3, MRPL28, MRPS25, MSRB3, MT-CO2, MT-ND4, MTCH1, MTHFR, MTUS2, MYBPC3, MYH14, MYH4, MYH6, MYH7, MYH7B, MYL12A, MYL2, MYL3, MYL6, MYL7, MYL9, MYLK3, MYO18B, MYOCD, MYOM1, MYOM2, MYOM3, MYOZ2, MYPN, NCKAP5, NDRG4, NDUFS2, NEBL, NEK10, NEXN, NKX2-5, NMRK2, NPPC, NR4A3, NRAP, NUAK1, OBSCN, OMG, OTUB1, PACRG, PALLD, PALMD, PATJ, PCDH7, PDE3A, PDE4DIP, PDE7A, PDLIM3, PDLIM5, PEBP4, PERM1, PFDN5, PFN1, PGCKA1, PHACTR1, PIM1, PIP5K1B, PKP2, PLA2G2A, PLCL1, PLCL2, PLCXD3, PLN, PLP1, PLPP7, PNRC1, POPDC2, PPARGC1A, PPARGC1B, PPM1E, PPP1R12B, PPP1R13B, PPP1R13L, PPP1R16A, PPP1R1C, PPP1R3A, PPP1R3C, PRDX6, PRKAA2, PRKAG2, PRMT8, PRRT1, PSMC4, PTGES2, PTP4A3, PXDNL, RAMP1, RARRES1, RASGRP3, RBFOX1, RBM20, RBM24, RCAN2, RCSD1, REEP1, RGS6, RHBDD3, RHOT2, RIC3, RNF150, RNF207, ROMO1, RPL13A, RPL27A, RPL3L, RPL7, RPLP0, RPLP1, RPLP2, RPS17, RPS3, RPS9, RRAD, RWDD1, RYR2, S100A4, S100A6, S100B, SCN1A, SCN5A, SCPEP1, SDHA, SDHAF1, SELENOK, SELENOW, SERF2, SGCD, SGCG, SH3RF2, SLC16A7, SLC1A2, SLC1A3, SLC24A3, SLC25A1, SLC25A4, SLC27A6, SLC2A4, SLC39A7, SLC41A1, SLC4A3, SLC6A16, SLC7A6, SLC7A6OS, SLC8A1, SLCO5A1, SMIM29, SMYD1, SNAP23, SORBS2, SPDYE2, SPHKAP, SPP1, SRA1, SRL, ST3GAL1, STAT4, STK33, TACC2, TBX5, TCAP, TECRL, TENM2, TENT5B, TESC, TGM2, THRB, THSD4, TMED9, TMEFF2, TMEM250, TMEM38B, TMEM67, TMSB4X, TNFRSF12A, TNIK, TNNC1, TNNI3, TNNT1, TNNT2, TOB1, TPM1, TPM2, TRDN, TRIB1, TRIM45, TRIM54, TRIM55, TRIM63, TSPAN4, TTN, TXLNB, UGT2B4, UNC45B, UQCRB, USP2, USP28, USP39, VWA1, VWC2, WNK2, XBP1, XIRP2, ZNRD2, ZPBP
